Paper: PMC5962850
Source: Rummagene, which extracts columns of genes from supplementary tables. Genes are given as human symbols even where the study used another organism, and not in the table's order.

Column: etm-15-05-4344.nxml--Name
Caption: Top 5% genes were selected as seed genes and 23 seed genes were identified (**Table I**)  Twenty-three seed genes identified by z-scorePSMA3RPS13RPL8PSMA2AHSA1RPS5EEF1B2RPS12RPL35PSMC2ATP5BSPCS1NDUFAB1EIF1BNDUFB3NDUFV2RPL18ARPL19GAPDHPSMA5RPL18SYPRPS16
Genes (23): AHSA1, ATP5F1B, EEF1B2, EIF1B, GAPDH, NDUFAB1, NDUFB3, NDUFV2, PSMA2, PSMA3, PSMA5, PSMC2, RPL18, RPL18A, RPL19, RPL35, RPL8, RPS12, RPS13, RPS16, RPS5, SPCS1, SYP
